Paper: PMC6094450
Gene lists read by software from the paper's tables and supplementary files (Rummagene). Names were converted to human gene symbols, whatever the organism studied; row order is not kept.

Column: 12885_2018_Article_4728.nxml--Annotated_Gene
Caption: In Table **4**  In silico predictions for the significantly associated variants replicated in this studyCTAGE5RP11-123G5.1RP11-44H4.1FHITIL17RBDEPTORUNC13CsnoU13CTD-2308B18.3
Genes (8): BCL6 DEPTOR FBXO33 FHIT IL17RB INTU UNC13C ZNF608

Column: 12885_2018_Article_4728.nxml--Annotated_Gene_1
Caption: In Table **4**  In silico predictions for the significantly associated variants replicated in this studyCTAGE5RP11-123G5.1RP11-44H4.1FHITIL17RBDEPTORUNC13CsnoU13CTD-2308B18.3
Genes (5): DEPTOR FHIT IL17RB MIA2 UNC13C
